Paper: PMC8261504 (part 106 of 183)
Source: Rummagene, which extracts columns of genes from supplementary tables. Genes are given as human symbols even where the study used another organism, and not in the table's order.

Column: ADVS-8-2101458-s006.xlsx-S_Table_8_1_TCGA-Unnamed_72
Caption: Supporting Table 8.1  Click here for additional data file
Genes (1552): A2ML1, ABAT, ABCC8, ABCD3, ABCE1, ABHD17C, ABHD3, ABHD5, ABHD6, ABI3BP, ABLIM1, ACADL, ACCSL, ACLY, ACOX1, ACP1, ACP5, ACRV1, ACSBG1, ACSL5, ACTN3, ACTR1B, ACTR3, ADA, ADAM23, ADAM32, ADAM9, ADAMDEC1, ADAMTS17, ADAMTS3, ADAMTSL2, ADAMTSL5, ADCK2, ADCY1, ADCY7, ADD1, ADH1C, ADH6, ADM, ADRA2A, ADRB2, ADSS2, AFAP1L1, AFF3, AFF4, AGMO, AGT, AGTRAP, AHCY, AHNAK2, AIMP2, AIP, AIPL1, AK7, AKIRIN2, AKR1B15, AKR1C2, AKT1, AKTIP, ALAS1, ALCAM, ALDH1A1, ALDH1A3, ALDH3A2, ALDOA, ALDOB, ALG8, ALK, ALKBH2, AMD1, ANAPC16, ANGPTL1, ANKRD28, ANKRD46, ANKRD55, ANKS1A, ANP32E, AP1M1, AP2A1, AP3D1, AP5M1, APCS, APEX2, APOL2, APOL3, AQP3, AQP8, AR, ARF1, ARF6, ARHGAP10, ARHGAP18, ARHGAP45, ARHGDIA, ARHGEF1, ARHGEF12, ARHGEF2, ARHGEF26, ARHGEF3, ARHGEF6, ARL4C, ARL6IP5, ARNT, ARPP19, ARSJ, ASB9, ASCL2, ASGR1, ASPH, ASS1, ASTN2, ATF1, ATP10D, ATP2B2, ATP5F1E, ATP5MC1, ATP5MG, ATP5PB, ATP6V0B, ATP6V1B1, ATP6V1C1, ATP6V1D, ATP6V1G2, ATP8A1, ATXN1, AURKA, AURKB, AZGP1, B3GALT4, B3GAT1, B3GNT7, B4GALNT2, B4GALT3, BAD, BATF, BAZ1A, BBLN, BBS7, BBX, BCKDHA, BCL2, BCL2A1, BCL2L1, BCL2L11, BCL7A, BDH2, BDNF, BHLHE23, BHLHE40, BICRAL, BID, BIK, BIRC2, BIRC3, BLM, BLNK, BLOC1S6, BMP8B, BNIP3, BNIP3L, BOLL, BRD2, BRD8, BRIP1, BRMS1, BRWD3, BTAF1, BTG1, BTN3A3, BUB1B, BUD23, C14orf93, C1GALT1C1, C1R, C2CD4C, C2orf69, C4B, C4BPA, C5orf22, C6orf62, CACNG2, CAD, CALCA, CALM2, CALM3, CALR, CAMK2B, CAMKK2, CAMSAP2, CANT1, CANX, CAPN10, CAPN11, CAPRIN1, CAPZA1, CARD8, CASP1, CASQ1, CAST, CAV1, CBLC, CBLL1, CBR3, CBS, CBX3, CBX7, CCDC47, CCDC92, CCL2, CCL20, CCL22, CCL4L2, CCL7, CCN1, CCN2, CCN4, CCN5, CCNA2, CCNB2, CCNC, CCNE2, CCNF, CCNG2, CCR1, CCR2, CCR5, CCRL2, CCT5, CCT8, CD1D, CD2, CD24, CD247, CD34, CD48, CD63, CD68, CD69, CD7, CD70, CD86, CD9, CD93, CD99, CDC20, CDC25A, CDC42, CDC6, CDC7, CDH1, CDH11, CDH13, CDH2, CDH3, CDK1, CDK11A, CDK12, CDKN1A, CDKN2C, CDS1, CEACAM6, CEBPG, CEBPZ, CELA3A, CENPF, CENPN, CEP112, CEP120, CEP15, CEP295, CEP350, CEP55, CEP57, CERS4, CERS6, CES2, CFD, CFHR4, CFI, CFLAR, CGA, CHAD, CHCHD7, CHEK1, CHKA, CHMP2A, CHRM2, CHRM3, CHRNA3, CHST6, CHSY1, CIB2, CIDEC, CKAP4, CKS2, CLCF1, CLCN4, CLDN11, CLDN15, CLDN3, CLEC5A, CLIC4, CLIP4, CLMN, CLN5, CLOCK, CLTC, CLU, CNOT3, COA1, COIL, COL10A1, COL11A1, COL1A1, COL1A2, COL24A1, COL3A1, COL4A2, COL4A5, COL5A1, COL5A2, COL6A3, COL7A1, COL9A3, COLGALT1, CORO1A, CORO2A, COX17, COX5A, COX6C, CPEB1, CPEB4, CPLX1, CPNE5, CPQ, CPSF2, CPSF3, CPT1A, CR1, CR2, CREB3, CREB5, CREBBP, CRHBP, CRHR1, CRIM1, CRP, CRY2, CRYAB, CSF2, CSF2RA, CSNK1G3, CSNK2A1, CSNK2A2, CSPG4, CSRNP3, CST4, CTRB1, CTSB, CTSC, CTSG, CTSH, CUL1, CUL4A, CX3CL1, CXADR, CXCL10, CXCL11, CXCL12, CXCL2, CXCL5, CXCR4, CYB5B, CYCS, CYLD, CYP24A1, CYP2A7, CYP2W1, CYRIA, CYSTM1, DAAM1, DAD1, DAG1, DAPK1, DBF4, DCP2, DCTD, DCXR, DDB2, DDIT4, DDIT4L, DDN, DDR2, DDX17, DDX42, DDX52, DECR2, DEDD, DEFA6, DEFB105A, DEPDC1B, DGCR6, DHCR7, DHFR, DHRS2, DHX33, DIDO1, DIS3, DKK1, DLGAP5, DLL1, DLL4, DLX4, DMTF1, DNAJC1, DNM2, DNM3, DNPH1, DNTT, DOCK2, DOK4, DPYSL3, DSCC1, DSP, DUSP1, DUSP5, DUSP6, DYM, DYNC1LI2, DYNC2I2, DYNLT1, E2F2, E2F7, E2F8, EBF1, EBP, ECH1, ECI1, ECM1, ECT2, EDIL3, EEF1G, EEIG1, EFEMP1, EGF, EGLN1, EHMT2, EIF1, EIF3A, EIF3F, EIF3K, EIF4A1, EIF4G3, ELANE, ELF1, ELL, ELL2, ELOVL5, EMCN, EMILIN1, EMP2, EMSY, ENC1, ENDOG, ENO1, ENOPH1, ENPP2, EPB41, EPB41L3, EPHB1, EPO, ERBB2, ERCC5, ERG, ERG28, ERGIC1, ESD, ESPL1, ETHE1, ETV1, ETV5, EVI2A, EVL, EXOC7, F11R, F13A1, F2RL1, F2RL2, F3, FABP4, FABP5, FAM13B, FAM3C, FANCC, FAR1, FASLG, FBP1, FBXL5, FBXO2, FBXO36, FBXO9, FDPS, FERMT2, FGF19, FGF6, FGFR2, FGFR3, FGG, FKTN, FLNB, FLNC, FLRT3, FMO1, FNDC7, FOS, FOSL1, FOXE3, FOXL1, FOXM1, FOXP1, FOXP4, FRZB, FST, FTO, FUBP1, FUT4, FXR1, FYB1, FZD7, FZD8, FZD9, G6PC1, G6PD, GAB1, GABPB1, GABRR2, GADD45A, GADD45B, GALK2, GALNT14, GALNT6, GAPDH, GART, GAS1, GATA3, GATA4, GATAD1, GCGR, GCH1, GCNT1, GDAP1, GDF15, GDI2, GEMIN7, GFOD1, GGA3, GHR, GHSR, GIGYF1, GINS2, GIPC2, GJB1, GK, GLB1, GLDC, GLS, GLUD1, GMNN, GNA11, GNA12, GNA13, GNAQ, GNAS, GNB1, GNG11, GNG13, GNG2, GNG5, GNPAT, GNPNAT1, GNS, GOT1, GPAA1, GPAM, GPC1, GPC5, GPD2, GPER1, GPR171, GPR22, GPRIN3, GPX4, GRB10, GRHPR, GRM3, GRSF1, GSC, GSDME, GSE1, GSTM1, GSTM2, GSTZ1, GTF2H1, GYS1, H2AC6, H2AZ1, H2BC17, H2BC21, H2BC9, H3-3B, H3C15, H4C13, H4C2, HACD3, HACL2, HADHB, HAPLN1, HAPLN2, HBG2, HCLS1, HDAC1, HDAC11, HERC6, HEXIM2, HGD, HGF, HGH1, HGS, HIF1AN, HIGD1A, HILPDA, HLA-A, HLA-DMB, HLA-DPA1, HLA-DQA1, HLA-DQB1, HLA-DRB1, HLA-E, HLA-F, HLF, HMGA1, HMGB1, HMGN2, HMMR, HMX1, HNMT, HNRNPA1, HNRNPM, HOGA1, HOPX, HOXA5, HOXB2, HOXB3, HOXC13, HOXD4, HPS5, HRAS, HRCT1, HSD17B1, HSD17B12, HSP90AB1, HSPA12A, HSPA5, HSPB8, HSPD1, HSPE1, HTRA1, HTT, ID2, ID4, IDI1, IDO1, IDS, IER3, IFI27L2, IFI44, IFNA1, IFNA10, IFNA5, IFNA7, IFNA8, IFNAR1, IGF1, IGFBP3, IGFBP4, IGFBP7, IKZF1, IL17D, IL17RA, IL1R1, IL1RAP, IL23R, IL3, IL6, IL7R, ILF2, IMPDH2, ING1, INO80B, INSIG2, INSL3, INSL6, IQGAP1, IQGAP2, IRAK1, IRF2, IRF2BP2, IRS2, ISG20, ISL1, ITCH, ITGA10, ITGA5, ITGA7, ITGAM, ITGB3BP, ITGB8, ITGBL1, ITIH3, ITM2C, ITPKA, ITPKB, ITPR3, ITPRID2, JADE1, JAGN1, JAK1, JAK3, JAKMIP1, JARID2, JHY, JPH3, JUN, KBTBD2, KCNE4, KCNH3, KCNJ11, KCNK1, KCNK12, KCTD1, KCTD11, KDELR2, KDELR3, KDM4B, KIAA0513, KIAA1549L, KIF14, KIF18B, KIF22, KIF23, KIF2C, KIF5B, KIFC1, KIT, KITLG, KLF9, KLHDC9, KLHL15, KLRG1, KNTC1, KPNA4, KRAS, KRCC1, KRIT1, KRT16, KRT19, KRT2, KRT5, KRT8, KRT81, KY, LAMA2, LAMB1, LAMB4, LARS1, LASP1, LAT2, LCN2, LCP2, LDAF1, LDHA, LDLRAD4, LEF1, LEFTY2, LEPROT, LEPROTL1, LGALS3, LIG1, LIMA1, LIMCH1, LIME1, LIN37, LIPC, LIPT1, LMOD1, LOXL2, LPAR6, LPO, LRG1, LRPAP1, LRPPRC, LRRC59, LSM1, LSM7, LST1, LTA, LYPD1, LYPD3, LYPLA1, LYVE1, LZTR1, MACROD2, MACROH2A1, MAFF, MAGED1, MALSU1, MAMDC2, MAN1A2, MAP1B, MAP2K1, MAP2K3, MAP2K4, MAP2K5, MAP3K1, MAP3K11, MAP3K12, MAP3K14, MAP3K7, MAPK11, MAPK3, MAPK6, MAPK9, MAPKAPK3, MAPRE3, MARCKS, MAT2A, MAX, MB, MBD1, MCHR1, MCM2, MCUB, MDH1, MECOM, MED14, MED15, MED22, MED4, MEF2A, MET, METTL26, MEX3C, MEX3D, MGST1, MGST3, MLST8, MLX, MLXIPL, MMP16, MMP19, MOB3B, MPPED2, MPV17, MREG, MRI1, MRPL13, MRPS18A, MS4A4A, MSH3, MSH5, MSI1, MSR1, MT-CO3, MTDH, MTF2, MTMR1, MTSS2, MTUS1, MUC1, MUC16, MVP, MX1, MXD4, MYBL1, MYC, MYCN, MYH14, MYH15, MYH6, MYL2, MYO10, MYO18A, MYO1E, MYO1G, MYO5C, NAA15, NAA25, NAA50, NACA, NAIP, NASP, NBR1, NCAM1, NCAPH, NCEH1, NCOA3, NDC80, NDN, NDST1, NDUFA8, NDUFB1, NDUFB6, NDUFS2, NDUFS3, NDUFS5, NDUFV1, NECAB1, NECTIN2, NEIL1, NEMF, NET1, NEUROG2, NFATC2, NFIB, NFIL3, NFKB1, NFKBIA, NFKBIZ, NFYA, NGFR, NIBAN1, NID1, NID2, NIPSNAP3B, NME5, NME7, NMUR1, NOAZFP, NOL7, NOP10, NPHP3, NPL, NPM1, NPNT, NPPA, NPTX2, NPTXR, NQO1, NQO2, NR1H4, NR2F2, NR4A1, NRAS, NREP, NRG1, NRGN, NRIP1, NRXN2, NSF, NT5C2, NTF3, NTM, NUCB1, NUDT6, NUMA1, NUP107, NUP42, NUP50, NUP85, NUP88, NUSAP1, OAS2, OCEL1, OCLN, ODC1, OFD1, OLFM1, OLIG2, OPA1, OPLAH, OPN1MW, OR4X2, OR51F2, OR52I2, OR7G3, ORC5, OSMR, OTUD4, OXTR, P2RX4, P2RY14, PAICS, PAK3, PAK5, PALM3, PALS1, PARD3B, PARP1, PAX6, PAX8, PBX3, PCBP1, PCDH7, PCDHB11, PCDHGA1, PCLAF, PCNA, PCP4, PDCD1, PDCD10, PDCL, PDE1A, PDGFA, PDGFB, PDGFD, PDGFRA, PDK4, PDLIM5, PDPK1, PDXDC1, PDZRN3, PECAM1, PEDS1-UBE2V1, PEG10, PEG3, PERP, PEX26, PFN2, PGD, PGP, PHACTR1, PHKA1, PHKG1, PHLDA3, PIF1, PIK3C3, PIK3CA, PIK3CB, PIK3CD, PIK3CG, PIK3IP1, PIM2, PIP5K1C, PIPOX, PKP4, PLA2G12A, PLA2G2A, PLA2G2E, PLA2G4A, PLA2G4E, PLAAT3, PLAAT4, PLAC8, PLCB1, PLCB4, PLCD1, PLCL2, PLD3, PLEKHB2, PLEKHH2, PLK1, PLK2, PLK3, PLK4, PLPP3, PLS3, PLTP, PLXNC1, PMAIP1, PMP22, PNLIP, PNP, PODXL, POLE2, POLG, POLR2B, POLR2J, POLR3K, POU2AF1, POU3F2, POU5F1, PPARGC1B, PPIA, PPIB, PPIC, PPIP5K1, PPP1CC, PPP1R10, PPP1R12A, PPP1R15A, PPP2CA, PPP2R2A, PPP2R5C, PPP2R5D, PPP3CA, PPP3CB, PPP3R1, PRDX6, PRELID3B, PRIM2, PRKAB1, PRKAB2, PRKACA, PRKAR2B, PRMT2, PRMT5, PROM1, PROS1, PRPF19, PRPF38B, PRR15L, PRRC1, PRRG4, PRX, PSEN1, PSMA2, PSMB10, PSMB2, PSMB4, PSMC2, PSMC5, PSMD1, PSMD2, PSMD4, PSMD5, PSMD6, PSMD9, PSME1, PSME4, PSMG1, PSTPIP1, PTBP3, PTEN, PTGS2, PTHLH, PTK7, PTN, PTPN14, PTPRN2, PURA, PUS1, PXDN, PYCR1, PYCR3, QPRT, RAB11A, RAB3GAP1, RAB4A, RAB8B, RABGAP1L, RABGGTB, RAC1, RAC2, RACGAP1, RAD51AP1, RAE1, RAF1, RALBP1, RALGPS2, RAN, RANBP17, RAP2B, RAPGEF3, RASA1, RASD1, RBBP4, RBFOX1, RBL1, RBM6, RBMS3, RBP1, RDH10, RDH11, RDH12, RDX, RECQL4, RET, RETNLB, REXO2, RGCC, RGL1, RGMA, RGS2, RGS4, RHCE, RHOG, RHOQ, RHPN2, RMND5B, RNASE1, RNASE7, RNF126, RNF13, RNF6, ROGDI, RPE, RPL12, RPL19, RPL27, RPL27A, RPL31, RPL37A, RPL4, RPL7A, RPLP2, RPN2, RPRM, RPS10, RPS27A, RPS28, RPS6, RPS6KA1, RRAGA, RRM1, RRM2, RSAD2, RSU1, RTN4R, RUFY3, S100A2, S100A4, S100A6, S100A9, S100P, SAA1, SAA4, SAMD4A, SAMD9, SBF1, SC5D, SCARB1, SCG5, SCRIB, SEC13, SECISBP2, SELPLG, SEMA3C, SEMA5A, SERAC1, SERP1, SERPINA6, SERPINC1, SERPINE2, SERPINH1, SF3A2, SF3B5, SFRP1, SFXN3, SGCB, SGIP1, SGO2, SGSM1, SH2B3, SH2D4A, SH3BGRL, SH3GL3, SHC1, SHC3, SHF, SHMT1, SIAH1, SIGIRR, SIGLEC1, SIGLEC5, SIK1, SIPA1L1, SIRT6, SIX4, SKIC8, SKP1, SLA, SLC16A7, SLC17A5, SLC1A4, SLC22A16, SLC22A3, SLC23A2, SLC24A5, SLC25A38, SLC27A2, SLC27A5, SLC2A3, SLC30A9, SLC37A4, SLC38A4, SLC39A14, SLC47A2, SLC4A2, SLC4A7, SLC5A3, SLC5A5, SLC6A4, SLC6A6, SLC7A11, SLIT3, SMAD1, SMAD3, SMARCA2, SMC4, SMO, SMOX, SMU1, SMYD3, SNAI2, SNED1, SNRPE, SNRPG, SOD2, SORBS2, SORL1, SOS2, SOSTDC1, SOX4, SPAG6, SPARC, SPHK1, SPINT2, SPIRE1, SPOCK1, SPON2, SPOUT1, SPP1, SPP2, SPRED1, SPRR1A, SPRY4, SPTAN1, SQSTM1, SRC, SRD5A1, SREK1IP1, SRGN, SRM, SRP72, SRPX2, SRSF3, SRSF5, SRSF7, SSB, SSPN, SSTR2, SSX2IP, ST14, ST6GAL1, ST8SIA4, STAR, STARD7, STAT1, STAT2, STBD1, STK17A, STK3, STOM, STRA6, STX16, SUCLG1, SULT1C2, SULT2B1, SYTL1, SYTL5, TAC1, TACC2, TACC3, TAF6L, TAL1, TANK, TAPBP, TARDBP, TARP, TAX1BP3, TBC1D8, TBC1D9, TBC1D9B, TBX20, TBX3, TCF12, TCF3, TCF4, TCF7, TCIM, TDO2, TENT5A, TERT, TFAP2C, TFAP2D, TFDP1, TFDP2, TFPI2, TGFA, TGFB1, TGFB2, TGFB3, TGFBI, TGFBR1, TGFBR3, TGM2, TH, THBS1, THOC6, THSD1, THUMPD3, TIMM17A, TIMM23, TJP2, TK2, TLR2, TM6SF2, TMED5, TMEM140, TMEM156, TMEM164, TMEM167A, TMEM234, TMEM268, TMEM39B, TMF1, TMSB15A, TMSB4X, TNC, TNF, TNFRSF14, TNFRSF25, TNFRSF4, TNFSF10, TNIP2, TNNI1, TNNI2, TNNT3, TNPO1, TOB1, TOM1L1, TOMM20, TOMM40, TOP2A, TOPBP1, TPBG, TPD52, TPD52L1, TPRKB, TRAF1, TRAF4, TRAF5, TRAF6, TRAM2, TRAPPC4, TRAPPC8, TRAPPC9, TRAT1, TRIM13, TRIM16, TRIM25, TRIM28, TRIM39, TRIM52, TRIM8, TRIO, TRMT11, TRPM4, TRPV4, TSACC, TSC2, TSHZ1, TSPAN17, TSPAN8, TTC3, TTF2, TTLL7, TUBG1, TUBGCP2, TULP4, TUSC2, TWF1, TXNIP, TXNRD1, TXNRD2, TYMS, TYROBP, UBA52, UBD, UBE2D2, UBE2H, UBE2N, UBE2S, UBQLN1, UBR4, UBR7, UCK2, UCP2, UGT1A9, ULBP1, UNC13B, UNC45B, UPF1, UQCRB, UQCRFS1, UQCRH, UROD, USP18, USP7, UTP3, UXT, VAV1, VAV3, VCAM1, VCAN, VDR, VEGFB, VGLL1, VIPR2, VRK2, VTN, WDHD1, WDR19, WDR37, WDR46, WDR7, WFDC2, WNT1, WNT7B, WSB2, WTAP, WWC1, XAGE3, XBP1, YARS1, YWHAG, YWHAZ, ZBTB18, ZBTB22, ZCCHC12, ZDHHC20, ZEB2, ZFP14, ZFP36L1, ZFR2, ZFYVE21, ZMAT3, ZMIZ1, ZMYM2, ZMYM5, ZNF185, ZNF250, ZNF416, ZNF438, ZNF519, ZNF532, ZNF561, ZNF587, ZNF595, ZNF654, ZNF770, ZZEF1

Column: ADVS-8-2101458-s006.xlsx-S_Table_8_1_TCGA-Unnamed_73
Caption: Supporting Table 8.1  Click here for additional data file
Genes (1554): A2M, AAGAB, AARS1, ABCA1, ABCA6, ABCB4, ABCD1, ABCD4, ACAA2, ACD, ACE2, ACHE, ACLY, ACOT7, ACOT8, ACP3, ACSL1, ACSS2, ACTR2, ADA2, ADAM17, ADAM23, ADAM28, ADAMTS2, ADAP1, ADAR, ADCY3, ADCY9, ADD3, ADGRE1, ADGRG1, ADGRG5, ADGRG6, ADH7, ADIPOQ, ADM, ADORA3, ADRA2B, ADTRP, AEBP2, AGRN, AGTR1, AIF1, AIG1, AIMP2, AJUBA, AK4, AKAP12, AKAP8, AKR1C1, AKTIP, ALCAM, ALDH1A1, ALDH2, ALDH6A1, ALDOC, ALG12, ALMS1, ALS2CL, AMD1, AMPD2, ANAPC1, ANGEL1, ANGPTL2, ANKRD13B, ANKRD18A, ANKRD28, ANKRD9, ANXA1, ANXA3, ANXA9, AP2S1, APBB1, APBB1IP, APCDD1L, APEX1, APOA4, APOBEC3B, APOC1, APOC3, APOE, APOOL, AQP3, AQP4, ARCN1, ARF4, ARG1, ARHGEF26, ARHGEF7, ARID5B, ARL1, ARL4A, ARL6IP1, ARL6IP5, ARMCX3, ARMCX5, ARMCX6, ARRB2, ARSB, ASAP1, ASCC2, ASF1A, ASNS, ASTN1, ASXL1, ATF1, ATG5, ATL3, ATP11B, ATP2A1, ATP2A3, ATP2B1, ATP2B4, ATP5F1E, ATP5PO, ATP6AP1, ATP6V1A, ATP6V1B2, ATP6V1C1, ATP6V1E1, ATP8B3, ATRAID, ATRNL1, AURKA, AXIN2, B4GALT5, BACH2, BBX, BCAR3, BCAT1, BCAT2, BCL2A1, BCL2L13, BCLAF1, BHMT2, BIRC2, BLK, BMAL1, BMP15, BMP2, BMP4, BNIP3, BNIP3L, BRCA1, BST1, BTF3L4, BTG1, BTG2, BTG3, BUB1, BUB1B, C19orf12, C1QA, C1QC, C1QL1, C1S, C1orf210, C2, C3orf80, C4BPB, C5, C8B, CA14, CA2, CACNA2D2, CACNG2, CACYBP, CADM1, CALB1, CALCRL, CALD1, CAMK1D, CAMK2D, CAMKK2, CAMSAP2, CAMTA2, CAND1, CANT1, CAPRIN1, CARD11, CARM1, CASD1, CASP3, CASP4, CAT, CAV2, CBL, CBX1, CBX3, CBX7, CCDC141, CCDC71L, CCDC78, CCDC80, CCDC86, CCL20, CCL21, CCL26, CCL5, CCNA1, CCND2, CCND3, CCNE1, CCNH, CCNI, CCNT1, CCR2, CD151, CD160, CD1B, CD24, CD3G, CD4, CD44, CD55, CD79B, CD81, CD8A, CDC25A, CDC37L1, CDC45, CDC50B, CDC7, CDCA5, CDH1, CDH24, CDK1, CDK18, CDK6, CDKL2, CDKL3, CDKN1C, CDS1, CDV3, CELA3B, CELSR3, CENPK, CEP15, CEP55, CES1, CETN3, CFAP44, CFB, CFDP1, CFHR1, CFL1, CFLAR, CFP, CH25H, CHAF1A, CHD2, CHD7, CHD8, CHDH, CHEK1, CHERP, CHN1, CHST13, CHST15, CHUK, CIART, CITED2, CKAP5, CKMT2, CKS1B, CLDN19, CLDN7, CLDND1, CLEC3B, CLEC6A, CLIC4, CLNS1A, CLSTN1, CLTB, CLU, CMPK2, CNN2, CNOT1, CNOT8, CNTN1, COBLL1, COL11A1, COL15A1, COL16A1, COL18A1, COL1A2, COL2A1, COL4A1, COL4A2, COL5A3, COL6A2, COL6A3, COPB2, COPG2, COPS5, COQ7, CORO1A, CORO7, COTL1, COX5B, COX7A2L, CP, CPA4, CPD, CPSF1, CPSF2, CRABP1, CRELD2, CREM, CRK, CSE1L, CSK, CSNK1A1, CSNK2A2, CSTF3, CTCF, CTNNA1, CTNNA2, CTNNB1, CTSA, CTSB, CTSS, CTSZ, CUL4B, CUX2, CXCL12, CXCL2, CXCL3, CXCL5, CXCL8, CYB5R2, CYBB, CYCS, CYP2A13, CYP2C9, CYP3A4, CYP4F3, CYP4V2, CYP4X1, CYP51A1, CYTH1, CYTH2, CYTIP, DARS1, DBI, DCAF12L1, DCBLD2, DCLRE1A, DCTN1, DCTN3, DCX, DDAH1, DDIT4, DDOST, DDX21, DDX3Y, DEFB106A, DENND11, DENND1C, DENND4B, DGKG, DGKZ, DHCR24, DHCR7, DHFR, DHRS3, DHX58, DIAPH2, DLG3, DLGAP1, DLGAP5, DNAJA4, DNAJB2, DNAJB5, DNAJC22, DNASE1L1, DNASE1L3, DNM3, DNPH1, DOCK11, DOK2, DOP1A, DPYD, DRAM1, DRG2, DSC1, DSCC1, DTX1, DUSP1, DUSP4, DUSP6, E2F1, E2F2, E2F3, E2F4, EBI3, EBP, ECM1, EDA, EDN2, EFCAB14, EFCC1, EGF, EGFR, EGR2, EGR3, EIF3B, EIF3F, EIF4G1, EIF4G2, EIF5A, ELOA, ELOVL4, EMC1, EML4, EMP1, EN2, ENDOU, ENO3, ENPP5, ENTREP3, EPAS1, EPS8L1, ERC1, ERCC5, ERCC6L, ERFE, ERGIC3, ESR1, ETS2, ETV1, EVA1A, EXO1, EXOG, EXT2, EYA2, EZH2, F2R, F5, FABP4, FABP5, FADS1, FAM107B, FAM114A1, FAM133B, FAM153A, FAM168B, FAM171A1, FAM174B, FAM3C, FAM53B, FAN1, FASN, FASTKD4, FAT1, FBLN1, FBN2, FBP1, FBXL2, FBXO17, FBXO32, FBXW11, FBXW7, FBXW8, FCGRT, FERMT2, FGD6, FGF10, FGF21, FGF23, FGF9, FHL2, FHOD3, FKBP11, FKBP1A, FLAD1, FLT3, FMO2, FN1, FNDC8, FOLH1, FOS, FOSB, FOXM1, FOXP1, FOXP2, FRAS1, FRMD8, FSCN1, FSTL3, FTO, FUT1, FUT3, FXR1, FXYD3, FZD1, FZR1, G0S2, G3BP1, G6PC1, G6PC2, GABARAPL1, GABBR2, GAD1, GADD45B, GAK, GALNT11, GALNT15, GALNT5, GALNT6, GAPDH, GAPDHS, GAS6, GASK1B, GATA2, GATA3, GATA4, GATB, GCAT, GCH1, GDF15, GDI2, GET1, GFI1B, GFOD1, GFRA1, GFRA2, GGT7, GGTA1, GIT2, GJA1, GJB3, GK, GLCCI1, GLCE, GLG1, GLRA3, GLRX, GLS, GLT8D2, GLUL, GLYR1, GM2A, GMDS, GNA15, GNAI1, GNAS, GNB2, GNB5, GNG12, GNGT1, GNLY, GNPNAT1, GNPTAB, GNS, GON7, GOSR1, GP1BA, GP2, GPAT2, GPAT4, GPD1L, GPER1, GPM6B, GPR12, GPR161, GPR20, GPR6, GPR83, GPRC5A, GPRC5C, GPS2, GRB10, GRB14, GREM1, GRHL1, GRIA1, GRIA3, GRIN2B, GRP, GRTP1, GSE1, GSTA4, GSTM5, GSTO1, GSTT1, GTF2E2, GTF2F2, GTF3A, GTSE1, GUCA2A, GUCY1A2, GUK1, GZMA, H1-0, H1-10, H2AC6, H2AX, H2AZ1, H2BC11, H2BC12L, H2BC17, H2BC21, H2BC9, H3-3A, H3C6, H4C1, H4C14, H4C5, HACD4, HAO1, HAPLN1, HAPLN3, HAS2, HBP1, HDAC9, HIP1R, HIRA, HLA-B, HLA-DMB, HLA-DPA1, HLA-DPB1, HLA-DQA2, HLA-DQB1, HLA-F, HLX, HMGA1, HMGB2, HMGCS1, HMMR, HMOX1, HNRNPA2B1, HNRNPAB, HOXA5, HOXB2, HOXB6, HRG, HS3ST3B1, HSD17B11, HSD17B6, HSP90AB1, HSP90B1, HSPA2, HSPA4, HSPA8, HSPB1, HTATSF1, HTR3A, ICA1L, ICAM1, ICAM2, ID2, IDE, IDH1, IDH2, IDI1, IER2, IFI6, IFIT5, IFITM1, IFNA10, IFNA14, IFNA4, IFT20, IFT43, IGF2, IGFBP3, IGFBP4, IGFBP6, IGFBP7, IL12A, IL18, IL18BP, IL18R1, IL20RB, IL21R, IL2RG, IL32, IL6, INHBB, INPP4B, INSL4, INSM1, INSYN1, INTS1, IQCK, IQCN, IRAK1, IRF4, IRF8, ITGA2, ITGA3, ITGA6, ITGB3, ITGB4, ITIH1, ITPR2, ITPRIPL2, IVNS1ABP, JAG1, JUN, JUNB, JUP, KANK2, KANK3, KAT6B, KAZN, KCND1, KCNG4, KCNJ12, KCNN4, KCP, KCTD15, KDELR3, KDM4B, KHK, KIF12, KIF20B, KIF21B, KIF2A, KIF3B, KIF5B, KITLG, KLF11, KLF15, KLF4, KLF5, KLHL29, KLK5, KPNA1, KPNA2, KPNA3, KRAS, KRT17, KRT23, KRT6B, KRT8, KRT81, KRT86, KYNU, L3HYPDH, LAD1, LAMB1, LAMB2, LAPTM4A, LARP1, LAT, LAX1, LBP, LCN2, LDLR, LEP, LGALS1, LGALS3, LHPP, LIFR, LIG3, LIMA1, LIMCH1, LIMK2, LIPF, LIPH, LMAN1, LMAN2, LMNA, LMNB1, LMO2, LNPEP, LPAR4, LPCAT1, LPL, LRCH4, LRR1, LRRC31, LRRC71, LRRC73, LSM14A, LSM5, LSS, LTA4H, LTB, LTBP1, LTBP2, LTN1, LY6D, LY6G5C, LY6K, LYAR, LYST, M6PR, MACIR, MAD2L1, MAFB, MAFF, MAFG, MAGED1, MAK, MAK16, MAL, MALL, MAP1LC3A, MAP1LC3B, MAP2K6, MAP3K10, MAP3K12, MAPK13, MAPK14, MAPK3, MAPKAPK2, MAPT, MARCKS, MARK3, MARVELD1, MASP1, MAST4, MATCAP2, MC5R, MCM10, MCM3, MCM5, MCM6, MCU, MDFIC, MDM2, ME2, MEAK7, MED21, MEDAG, MEF2C, MEIS1, MERTK, MEST, MET, MGLL, MGP, MKI67, MKLN1, MLF2, MME, MMP10, MMP12, MMP15, MMP17, MN1, MNX1, MOB1A, MOB3C, MORC3, MORN2, MOSPD3, MPG, MPIG6B, MRAS, MRPL14, MRPL15, MRPL35, MRPL51, MRPS30, MSLN, MT1A, MT1E, MT1X, MTAP, MTMR14, MTOR, MTURN, MUC13, MVD, MYB, MYBL2, MYCBP, MYCBP2, MYCT1, MYF6, MYH7, MYH9, MYL10, MYL9, MYLK, MYO5A, MZF1, NAAA, NAE1, NAGLU, NAIP, NBEAL2, NCBP1, NCBP2, NCK2, NCOA3, NCOA6, NDRG1, NDST1, NDUFA2, NDUFA9, NDUFAB1, NDUFAF6, NDUFB7, NDUFS3, NDUFS6, NDUFS8, NECTIN1, NEDD4L, NEDD9, NEGR1, NEK6, NELFA, NELL2, NETO2, NFIL3, NFKB1, NFKB2, NFKBIZ, NGF, NGFR, NHERF1, NHERF4, NICOL1, NIPAL2, NKAIN1, NKAIN4, NLGN4Y, NME4, NNAT, NNMT, NOAZFP, NOB1, NOD1, NOD2, NODAL, NOL11, NOS3, NPEPPS, NPR2, NPRL3, NR1H3, NR2F2, NR3C1, NR4A1, NREP, NRIP3, NRP2, NSD2, NSF, NT5DC2, NUDT1, NUMB, NUP107, NUP153, NUP62, OAS3, OBSCN, ODR4, OGFR, OIP5, OLFM3, OR10A2, OR2B11, OR4B1, OR51E1, OR52R1, OR7C1, ORC1, ORM1, ORMDL1, ORMDL2, OSBPL2, OSBPL3, OXTR, P2RX1, P2RX2, P2RX5, P2RX6, P4HA1, PA2G4, PACSIN1, PACSIN2, PADI3, PAFAH1B1, PAICS, PALMD, PAM16, PAPOLA, PARD3B, PARD6A, PARD6B, PARP1, PAWR, PBK, PBX1, PCBP2, PCCA, PCCB, PCDH20, PCK2, PCLAF, PCMT1, PCNA, PCYT2, PDCD10, PDCD5, PDE1B, PDE3A, PDE7B, PDE8A, PDGFD, PDGFRA, PDIA3, PDLIM7, PDS5B, PDZRN4, PEBP1, PEG10, PELI1, PER3, PERP, PEX3, PFDN4, PFKL, PFKP, PFN1, PGK1, PGM1, PGR, PHACTR2, PHC2, PHF20L1, PHLDA1, PHLDA2, PHPT1, PHYH, PIAS2, PIK3AP1, PIK3CA, PIK3CB, PIK3CG, PIK3R1, PIK3R2, PIK3R3, PIK3R6, PIP5K1B, PIPOX, PITPNA, PJA2, PKNOX1, PLAAT4, PLAC8, PLAGL1, PLAT, PLAUR, PLCB2, PLCB3, PLCG1, PLCG2, PLEKHG6, PLG, PLIN2, PLIN3, PLK2, PLK3, PLXDC2, PLXNA1, PMM1, POLE, POLK, POLR2C, POLR2K, POLR3D, POP5, POU2F1, POU3F4, POU6F1, PPARG, PPHLN1, PPM1A, PPM1J, PPM1K, PPP1R7, PPP2R1A, PPP2R5C, PPP2R5D, PPP3R1, PRIM1, PRKACB, PRKAG1, PRKCA, PRKCB, PRKCE, PRKDC, PRKG2, PRODH, PROS1, PRPF40A, PRRX1, PSEN2, PSMA1, PSMB1, PSMB3, PSMB5, PSMC1, PSMC3, PSMC6, PSMD10, PSMD2, PSMD3, PSMD5, PSMD6, PSMD7, PSMD9, PSMG4, PTEN, PTGIR, PTGS2, PTH1R, PTMA, PTP4A3, PTPN1, PTPN11, PTPN2, PTPN3, PTPRE, PTPRT, PUS1, QNG1, QPRT, RAB2A, RABGGTA, RAC2, RAD21, RAD51AP1, RAD52, RAD54B, RAD54L, RALGDS, RANBP1, RANBP2, RANBP3, RAP1B, RAP1GAP, RARRES2, RASGRP4, RASSF3, RBBP6, RBBP8, RBIS, RBM15, RBP4, RCL1, RCSD1, RDH5, RDX, REEP5, REG3A, RELA, RELL1, RERE, RETREG2, RFC2, RFC5, RFLNA, RFXAP, RGCC, RGS13, RGS19, RGS2, RGS4, RHCG, RHOB, RHOBTB3, RHOF, RHOQ, RIBC2, RIC1, RIC8A, RIN2, RIOK3, RIOX2, RLIG1, RMI1, RMND5B, RNF13, RNF138, RNF169, RNF181, RPL12, RPL17, RPL18, RPL21, RPL28, RPL3, RPL30, RPL35, RPL37, RPL37A, RPL38, RPL5, RPS10, RPS6KA1, RPS6KA2, RPS6KA3, RRM1, RRM2B, RSL1D1, S100A10, S100A12, S100A13, S100A2, S100A5, S100A8, SAA1, SAFB, SAFB2, SAP30, SARAF, SBK1, SCFD1, SCN4A, SCN5A, SCNN1A, SCOC, SCRG1, SDC4, SEC14L1, SELENBP1, SELPLG, SEMA3C, SEMA5A, SEMA6D, SEPHS1, SERBP1, SERPINB5, SERPINE2, SERTAD1, SET, SETBP1, SEZ6L2, SFN, SFRP4, SFXN2, SGCD, SGCG, SGK1, SGK2, SGO1, SGPP1, SH3BGRL, SH3BP5, SHC1, SHISA6, SHROOM3, SIGLEC15, SIK1, SIRPA, SIRPG, SIRT1, SKAP2, SKOR1, SKP2, SLC12A6, SLC13A2, SLC15A3, SLC16A4, SLC17A8, SLC19A2, SLC20A1, SLC24A3, SLC25A1, SLC25A12, SLC25A31, SLC25A37, SLC29A1, SLC2A3, SLC33A1, SLC35G1, SLC3A2, SLC44A3, SLC44A5, SLC47A1, SLC6A15, SLC6A6, SLC6A7, SLC6A8, SLC71A1, SLCO3A1, SLF2, SLIT2, SLITRK3, SLN, SMAD4, SMAD7, SMARCA2, SMC1A, SMC2, SMO, SNAI2, SNAP25, SNED1, SNRNP40, SNRPB2, SNW1, SNX1, SNX9, SOCS2, SOCS6, SOD1, SOD3, SORBS2, SORCS3, SORL1, SOX2, SOX4, SP2, SPAG4, SPATA13, SPATS2L, SPCS2, SPCS3, SPDEF, SPHK1, SPIC, SPON2, SPOP, SRC, SRSF1, SRSF10, SRSF6, SS18, SSBP2, SSR1, SSTR2, ST14, ST8SIA2, STAM, STAR, STAT1, STAT2, STAT3, STAT6, STC2, STEAP3, STOX2, STX12, STX18, STX1A, SUCLG1, SUFU, SULF2, SULT2A1, SUMF1, SUZ12, SYAP1, SYCP1, TACC1, TACSTD2, TAF9, TAGLN3, TANC1, TBC1D9B, TBL1Y, TBPL1, TBXA2R, TBXAS1, TCEA1, TCF3, TCF7L2, TCOF1, TCP1, TDG, TEK, TENM4, TENT5C, TERF1, TES, TESC, TEX11, TEX12, TFDP2, TFE3, TFF3, TFRC, TGFB1, TGFB1I1, TGFBI, TGFBR1, TGM4, THBD, THBS1, THBS2, THEMIS, THEMIS2, THSD4, THY1, TIGD2, TIMP2, TINCR, TJP1, TJP3, TLE3, TLE5, TM4SF4, TM7SF3, TMC6, TMED9, TMEM160, TMEM229B, TMEM243, TMEM263, TMEM43, TMOD3, TMPRSS2, TMPRSS6, TNC, TNFAIP2, TNFAIP3, TNFRSF13C, TNFRSF17, TNFRSF1A, TNFRSF1B, TNFRSF21, TNFSF10, TNFSF11, TNFSF15, TNNI3, TNR, TNXB, TOMM70, TOP1, TOP2A, TOR2A, TP53, TPX2, TRADD, TRAF1, TRAF6, TRAPPC13, TRAPPC14, TRIB1, TRIM14, TRIM21, TRIM68, TRPC5, TRPV2, TRPV6, TRUB1, TSC22D1, TSC22D2, TSC22D3, TSHZ2, TSKU, TSPAN31, TSPAN4, TSPAN7, TSPYL2, TTC27, TTC9, TUBA1A, TUBB6, TUBGCP6, TWF2, TWIST1, TXN, TYROBP, UBA1, UBA52, UBAP1, UBD, UBE2D1, UBE2D2, UBE2G2, UBE2L6, UBE2S, UBE4A, UBL4A, UBXN7, UCHL1, UCHL5, UCK1, UGT2A1, UNC119B, UPK1A, UPK1B, UQCRFS1, UQCRH, USF2, USH1G, USP16, USP47, USP53, USP8, UTP11, UVRAG, VAMP7, VAT1, VAV3, VEGFA, VHL, VIM, VKORC1L1, VLDLR, VPREB1, VPS13B, VPS37A, VPS39, VPS54, VRK1, VWA5A, WASL, WDR33, WDR48, WIPF1, WIZ, WNT1, WNT10A, WNT11, WNT5B, XBP1, XCL1, XK, XPA, XRCC2, XRCC6, YAP1, YME1L1, YPEL2, YWHAB, YWHAE, YWHAG, YWHAH, YY1, ZCCHC24, ZFAND5, ZFHX3, ZFP36L1, ZFP41, ZMAT2, ZNF135, ZNF18, ZNF222, ZNF236, ZNF282, ZNF33A, ZNF367, ZNF394, ZNF518A, ZNF578, ZNF593, ZNF610, ZNF622, ZNF641, ZNF664, ZNF667, ZNHIT3, ZRANB3, ZUP1
